Paper: PMC13777923
Gene lists read by software from the paper's tables and supplementary files (Rummagene). Names were converted to human gene symbols, whatever the organism studied; row order is not kept.

Column: v1.xml-Table_1-USP_Members
Genes (5): USP2, USP15, USP7, USP12, USP26
